Paper: PMC10689955
Source: Rummagene, which extracts columns of genes from supplementary tables. Genes are given as human symbols even where the study used another organism, and not in the table's order.

Column: mmc1.docx-0-Gene
Caption: Supplemental Figures S1–S5 and Tables S2 and S3
Genes (9): EMC3 GNPTAB NPC1 NPC2 RAB1A RAB5C SLC35A3 TTC7A WDR91
